Paper: PMC6473072
Source: Rummagene, which extracts columns of genes from supplementary tables. Genes are given as human symbols even where the study used another organism, and not in the table's order.

Column: fnins-13-00331.nxml--Gene
Caption: 2006, Ataxin 2 (ATXN2) (Elden et al., 2010), and FUS (Vance et al., 2009; **Table 2**)  The major genetic contributors to a patient’s risk of developing ALSC9orf72SOD1TDP-43Ataxin 2RNA-binding protein FUS
Genes (5): ATXN2 TARDBP FUS C9orf72 SOD1
